Paper: PMC6610735
Gene lists read by software from the paper's tables and supplementary files (Rummagene). Names were converted to human gene symbols, whatever the organism studied; row order is not kept.

Column: ECAM2019-2651037.nxml--Genes
Caption: same sample. The sequences for forward and reverse primers used were listed in the **Table 1**  The sequences for forward and reverse primers used for qPCRVEGFVEGFR1VEGFR2HIF-1αCOX-2Ang-1Ang-2GAPDH
Genes (6): FLT1 SETD2 GAPDH KDR VEGFA PTGS2
